Paper: PMC3480653
Source: Rummagene, which extracts columns of genes from supplementary tables. Genes are given as human symbols even where the study used another organism, and not in the table's order.

Column: fimmu-03-00320.nxml--Unnamed_0
Caption: Table **1**  Elastic net regression analyses of gene–gene interaction between the HT and LT-T1D groupsARG1CD19CD3GCTLA4CD11bCD20S100A10S100A11S100A13S100A6S100A8S100A9TLR9
Genes (11): ARG1, CD19, CD3G, CTLA4, S100A10, S100A11, S100A13, S100A6, S100A8, S100A9, TLR9
